Paper: PMC3709164
Source: Rummagene, which extracts columns of genes from supplementary tables. Genes are given as human symbols even where the study used another organism, and not in the table's order.

Column: srep02191-s1.pdf-0-CCL2
Caption: Supplementary InformationSupplementary
Genes (7): CCL3, CCL5, CCL7, TLR2, TLR4, TLR5, TLR9
